Paper: PMC4110944 (part 2 of 2)
Gene lists read by software from the paper's tables and supplementary files (Rummagene). Names were converted to human gene symbols, whatever the organism studied; row order is not kept.

Column: 1477-5956-12-41-S2.xlsx-PD_optimisation-Unnamed_2
Caption: was immobilized on sepharose beads and pull-down experiments were performed using mixed cell lysates (Colo**2**)  Additional file 2Proteomic data. Pull-down optimization  Click here for file
Genes (1299): AAK1 AARS1 AASDHPPT ABCD3 ABCE1 ABCF1 ABHD14B ABL1 ABL2 ABRACL ACACA ACAD10 ACADVL ACAT1 ACLY ACO2 ACOT13 ACOX3 ACP1 ACTBL2 ACTL6A ACTN1 ACTN4 ACTR1A ACTR2 ACVR1 ACVR2B ADCK1 ADGB ADK ADNP ADRM1 ADSL ADSS2 AGK AGPAT5 AHCY AHNAK AHSA1 AIMP1 AIMP2 AK2 AKT1 AKT2 AKT3 ALDOA ALYREF ANP32A ANP32B ANP32E ANXA1 ANXA11 ANXA4 ANXA5 ANXA6 ANXA7 AP1B1 AP1G1 AP1M1 AP2B1 AP3B1 AP3D1 AP3S1 APEX1 API5 APRT ARAF ARCN1 ARF4 ARHGDIA ARHGDIB ARHGEF1 ARHGEF2 ARL1 ARPC1B ARPC2 ARPC3 ASF1B ASPH ASS1 ATIC ATL3 ATP1A1 ATP1B3 ATP2A2 ATP5F1A ATP5F1B ATP5F1C ATP5F1D ATP5MG ATP5MK ATP5PB ATP5PD ATP5PO ATP6V1A ATP6V1H ATXN10 ATXN2L AURKA AURKB AZI2 B3GAT3 BASP1 BCAP31 BCCIP BCL2L13 BCR BLMH BMP2K BMPR1A BRIX1 BSG BTF3 BTK BUB1 BUB3 BUD23 BYSL C1orf35 C2CD5 C4orf36 CAB39 CABLES1 CACYBP CAD CALR CALU CAMK2B CAMK2D CAMK2G CAMKK2 CAND1 CANX CAP1 CAPG CAPN1 CAPNS1 CAPRIN1 CAPZB CARS1 CAT CCAR1 CCAR2 CCDC124 CCDC198 CCDC47 CCN1 CCNA2 CCNB1 CCNB2 CCNE1 CCNH CCNI CCNK CCNT1 CCT2 CCT3 CCT4 CCT5 CCT6A CCT7 CCT8 CDC37 CDC42 CDC42BPA CDC42BPB CDC42BPG CDC5L CDC7 CDIPT CDK1 CDK12 CDK16 CDK2 CDK5 CDK7 CDK9 CDO1 CEP170B CFL1 CHCHD3 CHEK1 CHERP CHGB CHLSN CHMP7 CIRBP CIT CKAP4 CKS1B CKS2 CLIC1 CLIC4 CLINT1 CLK3 CLN6 CLPTM1 CLPTM1L CLTA CLTC CMPK1 CNDP2 CNOT1 CNTFR CNTN1 COMT COPA COPB1 COPB2 COPE COPG1 COQ8A CORO1A COX4I1 CPNE1 CPSF1 CPSF2 CPSF3 CPSF6 CPSF7 CPT1A CRKL CS CSE1L CSK CSNK1A1 CSNK1D CSNK1G3 CSNK2A2 CSNK2B CSTB CTSB CTSD CTSZ CUL1 CUL2 CYB5R3 CYC1 CYFIP1 CYRIB DAD1 DAP3 DAXX DAZAP1 DBN1 DBNL DCAF7 DCK DCTN2 DCTPP1 DCXR DDB1 DDOST DDR1 DDR2 DDRGK1 DDX1 DDX17 DDX18 DDX23 DDX39B DDX42 DDX46 DDX47 DDX49 DDX5 DDX52 DDX54 DDX6 DECR1 DEK DERL1 DHCR7 DHX15 DHX9 DIAPH1 DLAT DLD DNAH7 DNAJA1 DNAJA2 DNAJB1 DNAJC19 DNAJC2 DNAJC21 DNAJC7 DNAJC9 DNM2 DNMT1 DOK2 DPM1 DPP3 DPY30 DPYSL2 DRG1 DSC2 DSP DSTN DTD1 DUT DYNC1H1 DYNC1LI1 DYNC1LI2 DYNLL1 DYNLT1 EBP ECH1 ECHS1 EDF1 EEA1 EEF1A2 EEF1B2 EEF1D EEF1G EEF2 EFCAB5 EFTUD2 EGFR EIF1AX EIF1AY EIF2A EIF2AK1 EIF2B1 EIF2B4 EIF2S1 EIF2S2 EIF3A EIF3B EIF3D EIF3E EIF3F EIF3G EIF3H EIF3I EIF3J EIF3K EIF3L EIF3M EIF4A3 EIF4E EIF4G1 EIF4G2 EIF4H EIF5 EIF5B EIF6 ELAVL1 ELMO1 ELOB ELOC ELOVL5 EMD ENDOD1 ENO1 ENOPH1 EPB41L5 EPHA1 EPHA2 EPHA4 EPHB1 EPHB2 EPHB4 EPHB6 EPRS1 EPS15L1 ERAP1 ERCC2 ERGIC1 ERH ERP29 ERP44 ESD ESF1 ESYT1 ESYT2 ETF1 ETFA ETFB EWSR1 EXOC4 FABP5 FAM32A FARSA FARSB FASN FAU FBLL1 FDPS FECH FEN1 FER FERMT3 FGFR1 FH FIBP FIP1L1 FKBP11 FKBP3 FKBP4 FLAD1 FLII FLNA FLNB FLNC FN3K FN3KRP FRK FSCN1 FUBP1 FUS FXR1 FYN G3BP2 GAK GALK1 GALNT2 GANAB GAPDH GAPVD1 GART GATAD2A GCDH GCN1 GDI2 GGH GLG1 GLO1 GMDS GMPS GNAI2 GNL3 GNL3L GOLGA2 GOLT1B GOT1 GOT2 GPI GPS1 GRAMD1A GRB2 GRB7 GRHPR GRWD1 GSK3A GSK3B GSPT2 GSR GSTK1 GSTO1 GSTP1 GTF2F1 GTF2F2 GTF2I GTPBP4 H1-0 H1-10 H1-5 H4C1 HACD3 HADH HADHA HADHB HBS1L HBZ HDAC1 HDAC2 HDLBP HEXIM1 HINT1 HK1 HKDC1 HLA-A HM13 HMGA1 HMGB1 HMGB2 HMGB3 HMGN1 HMOX2 HNRNPA0 HNRNPA1 HNRNPA2B1 HNRNPA3 HNRNPAB HNRNPC HNRNPD HNRNPF HNRNPH1 HNRNPH3 HNRNPK HNRNPL HNRNPLL HNRNPM HNRNPR HNRNPU HNRNPUL1 HPRT1 HSD17B12 HSD17B4 HSP90AA1 HSP90AB1 HSP90B1 HSPA1A HSPA4 HSPA5 HSPA6 HSPA8 HSPA9 HSPB1 HSPD1 HSPE1 HSPH1 HTATSF1 HUWE1 HVCN1 HYOU1 IARS1 IDH1 IDH2 IDH3A IDH3B IGF1R IGF2BP1 IGF2BP3 IK IKBIP ILF2 ILF3 ILK IMMT IMPA1 IMPDH2 IPO11 IPO4 IPO5 IPO7 IQGAP1 IRAK1 IRAK4 IRF2BP2 ISOC2 ITGAL ITGB2 ITGB4 JAGN1 JAK1 JUP KARS1 KATNAL2 KDELR1 KDELR2 KHDRBS1 KHSRP KIAA1614 KLHDC4 KPNA2 KPNA3 KPNB1 KRT18 KRT6B KRT8 KRTCAP2 KTN1 LAGE3 LAMP1 LAMP2 LAP3 LARS1 LATS1 LBR LCK LCLAT1 LCP1 LDHA LDHB LGALS1 LGALS3BP LGALS4 LIMK2 LMNA LMNB1 LMNB2 LNPEP LONP1 LPCAT1 LRPPRC LRRC47 LRRC59 LSG1 LSM14A LUC7L LUC7L2 LYAR LYN LYPLA1 LYPLA2 LYZ MAGT1 MAP1B MAP2K1 MAP2K2 MAP2K3 MAP2K5 MAP2K6 MAP3K1 MAP3K2 MAP3K3 MAP3K4 MAP3K5 MAP4 MAP4K2 MAP4K3 MAP4K5 MAPK1 MAPK14 MAPK15 MAPK3 MAPK8 MAPK9 MAPRE1 MARK2 MARK3 MAT2A MATR3 MBOAT7 MCM2 MCM3 MCM4 MCM5 MCM6 MCM7 MCTS1 MDH1 MDH2 MDK MELK MET METAP2 MFAP1 MICU2 MIF MNAT1 MOGS MORF4L1 MORF4L2 MPDU1 MPRIP MRGBP MRPL15 MRPL17 MRPL23 MRPL46 MRPL48 MRPS15 MRPS22 MRPS23 MRPS25 MRPS34 MRPS5 MRPS7 MRPS9 MSH2 MSH6 MSN MST1R MT-ATP6 MT-CO2 MTCH2 MTDH MTHFD1 MTPN MTREX MTX2 MYADM MYBBP1A MYDGF MYH10 MYH14 MYH9 MYL4 MYL6 MYLK MYO1B MYO3A MYO7A NACA NANS NAP1L1 NAPA NARS1 NASP NAT10 NCAPD2 NCAPG NDUFA9 NDUFB9 NDUFS1 NDUFS3 NEFL NEFM NEK9 NEMF NME1 NMT1 NNT NOLC1 NOM1 NONO NOP16 NOP56 NPEPPS NPM1 NPM3 NQO1 NQO2 NSF NSRP1 NSUN2 NSUN5 NT5E NUAK2 NUCLEOLIN NUDC NUDT21 NUDT5 NUMA1 NUP205 NUP210 NUP93 NUTF2 OGDH OLA1 OPA1 OSBPL3 OSBPL8 OSGEP OSTC OTUB1 OXSR1 P4HB PA2G4 PABPC1 PABPC4 PAFAH1B2 PAICS PAK1IP1 PAK4 PALD1 PAM16 PARK7 PARP1 PBDC1 PCBP1 PCBP2 PCF11 PCMT1 PCNA PCYT2 PDAP1 PDCD6 PDCD6IP PDHA1 PDHB PDHX PDIA3 PDIA4 PDIA6 PDXK PEBP1 PEPD PFKL PFKP PFN1 PGD PGK1 PGLS PHAX PHB1 PHB2 PHF6 PHGDH PIGU PIK3CA PIK3CB PIK3CD PIK3R1 PIK3R2 PIK3R3 PIN4 PINX1 PKM PKMYT1 PKN2 PLEC PLIN3 PLK4 PNP POLR1F POP1 PPA1 PPAT PPIA PPIB PPIH PPIL4 PPM1G PPP1R12A PPP1R7 PPP2R1A PPP2R1B PPP3CA PPP6C PPP6R3 PPT1 PRDX1 PRDX2 PRDX3 PRDX4 PRDX6 PRKAA1 PRKAB1 PRKAB2 PRKACB PRKAG1 PRKAG2 PRKCI PRKCSH PRKCZ PRKD2 PRKD3 PRKDC PRKG1 PRMT1 PRMT5 PRP4K PRPF19 PRPF3 PRPF31 PRPF4 PRPF6 PRPF8 PRRC2C PSAT1 PSIP1 PSMA1 PSMA2 PSMA3 PSMA4 PSMA5 PSMA6 PSMB1 PSMB2 PSMB3 PSMB4 PSMB5 PSMB6 PSMB8 PSMC1 PSMC2 PSMC3 PSMC5 PSMC6 PSMD1 PSMD11 PSMD12 PSMD13 PSMD14 PSMD2 PSMD3 PSMD4 PSMD6 PSMD7 PSMD8 PSME1 PSME2 PSME3 PSPC1 PSPH PTBP1 PTDSS1 PTGES3 PTK2 PTK2B PTK6 PTN PTPA PTPMT1 PTPN6 PTRH2 PUF60 PUM1 PUM2 PYCARD PYCR1 PYCR2 PYGL RAB10 RAB11FIP1 RAB14 RAB1A RAB5B RAB5C RAB7A RAB8A RABL6 RAC2 RACK1 RAI14 RAN RANGAP1 RARS1 RAVER1 RBIS RBM14 RBM17 RBM26 RBM3 RBM39 RCC2 RCN1 RELCH RER1 RET RFC1 RFC2 RFC3 RFC4 RFC5 RIOK1 RIPK2 RNH1 RNPEP RO60 ROCK1 ROCK2 RPA1 RPA3 RPL10A RPL11 RPL12 RPL13 RPL13A RPL14 RPL15 RPL17 RPL18 RPL18A RPL19 RPL21 RPL22 RPL22L1 RPL23 RPL23A RPL24 RPL26L1 RPL27 RPL27A RPL28 RPL29 RPL3 RPL30 RPL31 RPL32 RPL34 RPL35 RPL36 RPL38 RPL4 RPL5 RPL6 RPL7 RPL7A RPL8 RPL9 RPLP1 RPLP2 RPN1 RPN2 RPS11 RPS12 RPS13 RPS14 RPS15 RPS15A RPS16 RPS18 RPS19 RPS2 RPS20 RPS21 RPS23 RPS24 RPS25 RPS29 RPS3 RPS3A RPS4X RPS5 RPS6 RPS6KA1 RPS6KA3 RPS6KA4 RPS6KA6 RPS7 RPS8 RPS9 RPTOR RRBP1 RRP15 RSU1 RTCB RTN3 RTN4 RTTN RUVBL1 RUVBL2 S100A10 S100A11 S100A6 SAE1 SAMHD1 SAMM50 SART1 SCAMP3 SCG2 SCN7A SCP2 SDAD1 SDC1 SDHA SEC16A SEC22B SEC23A SEC23B SEC31A SEC61A1 SEC61B SEC61G SEC62 SEC63 SERBP1 SERPINB1 SERPINB6 SERPINH1 SET SF1 SF3A1 SF3A3 SF3B1 SF3B2 SF3B3 SF3B5 SFN SFPQ SFXN1 SGPL1 SGTA SH3BGRL3 SHMT2 SIK2 SLC16A1 SLC1A5 SLC25A1 SLC25A11 SLC25A17 SLC25A3 SLC25A5 SLC2A1 SLC33A1 SLC39A14 SLC39A7 SLC3A2 SLC44A1 SLC7A1 SLC7A5 SLIRP SLK SMARCA4 SMARCC1 SMARCC2 SMC2 SMC3 SMC4 SMIM5 SMN1 SMU1 SND1 SNRNP200 SNRPA SNRPA1 SNRPB2 SNRPD1 SNRPD2 SNRPD3 SNRPE SNRPF SNRPG SNU13 SNW1 SOD1 SORD SPATS2L SPCS2 SPCS3 SPTAN1 SPTBN1 SPTLC1 SQSTM1 SRC SRCAP SRM SRP14 SRP19 SRP68 SRP72 SRP9 SRPK1 SRPRB SRSF1 SRSF3 SRSF9 SSB SSBP1 SSR1 SSR4 SSRP1 STIP1 STK10 STK16 STK17B STK3 STK33 STK4 STMN1 STMN2 STOML2 STON2 STRAP STT3A SUB1 SUGT1 SUPT16H SURF4 SYCP1 SYK SYNCRIP SYNGR2 SYNM SYPL1 SYT1 TAGLN2 TALDO1 TANK TAOK2 TARDBP TARS1 TBC1D5 TBCA TBK1 TBL1XR1 TBL2 TCEA1 TCP1 TEC TECR TEX264 TFAM TFG TFRC TGFBR1 THOC2 THOC3 THOC6 THRAP3 THY1 TIMM44 TIMM50 TJP1 TK1 TKT TLN1 TM9SF3 TMA16 TMA7 TMCO1 TMED10 TMED2 TMED9 TMEM109 TMEM161A TMEM33 TMEM41B TMEM43 TMOD3 TMPO TMX1 TNK1 TNK2 TNPO1 TNPO3 TNS1 TNS3 TNS4 TOMM22 TOMM40 TOP1 TOP2A TOP2B TOR1AIP1 TP53RK TPI1 TPM3 TPM4 TPP1 TPR TPRKB TPT1 TRAF2 TRAM1 TRAP1 TRIM28 TRIM4 TRMT112 TSN TSPO TSR1 TTK TTLL12 TUBB TUBB3 TUBB4A TUBB4B TUBB6 TUBB8 TUFM TXN TXNDC5 TYK2 U2AF2 U2SURP UBA1 UBAP2L UBASH3B UBE2L3 UBE2M UBR4 UCHL1 UCHL5 UFL1 UGP2 UGT1A1 UGT8 ULK3 UMPS UPF1 UQCRC1 UQCRC2 USO1 USP7 UTP14A VAPA VARS1 VASP VAT1 VCL VCP VDAC1 VDAC2 VDAC3 VIL1 VIM VPS35 WARS1 WDR1 WDR77 WDR82 WEE1 XPO1 XPO5 XPOT XRCC5 XRCC6 YARS1 YES1 YIPF5 YLPM1 YTHDF2 YWHAB YWHAE YWHAG YWHAH YWHAQ YWHAZ ZC3H15 ZC3HAV1 ZNF207 ZNF217 ZW10 ZYX
